Paper: PMC4699358
Source: Rummagene, which extracts columns of genes from supplementary tables. Genes are given as human symbols even where the study used another organism, and not in the table's order.

Column: 13059_2015_858_MOESM6_ESM.xlsx-KIAA0556_TAPdata-Proteins_identified_by_mass_spectrometry_from_tandem_affinity_proteomics_experiments_in_HEK293T_cells
Genes (129): AHNAK, AIFM1, AKAP8L, ASAP2, ATAD3A, BAG2, BCKDHB, BSN, CAD, CALML5, CDKN2A, CEP290, CEP78, CFAP74, CILK1, CLTC, CPVL, CUL2, DDB1, DNAJA1, DNAJA2, DNAJB6, EDC4, EIF4A1, ELOB, ELOC, EMD, FEM1B, FLNA, HAL, HNRNPH1, HSPA4L, IFT172, IFT20, IFT22, IFT25, IFT27, IFT38, IFT46, IFT52, IFT54, IFT56, IFT57, IFT70A, IFT74, IFT80, IFT81, IFT88, IRS4, KATNA1, KATNAL1, KATNB1, KATNBL1, KATNIP, KHDRBS1, KIF11, KMT2D, KRT74, KRT84, LGALS7, LGALS7B, MAD2L1, MAK, MAPK1, MCCC2, MDH2, NACA, NME1-NME2, NME2, NUDC, OBI1, PARP1, PCBP2, PCBP3, PCNA, PFN1, PGAM5, PGK1, PPP2CA, PPP2CB, PPP2R1A, PPP2R2A, PRDX3, PRDX6, PRKDC, PSMC1, PSMD3, PTPRU, PYCR3, RAD50, RBM10, RCN2, RPL22, RPL23, RPS15A, RPS16, RPS18, RPS23, RPS27, RPS27A, RPS3A, RPS6, RUVBL1, RUVBL2, SEC61A1, SEMG2, SF3B3, SFPQ, SLC25A22, SLC25A3, SLC25A6, SSBP1, SUGT1, TKT, TPI1, TUBA1A, TUBA1C, TUBB4A, TUBB4B, UBA1, UBB, USP7, USP9X, WDR26, XRCC5, YBX1, YWHAG, YWHAQ, YWHAZ
